Source: Rummagene, which extracts columns of genes from supplementary tables. Genes are given as human symbols even where the study used another organism, and not in the table's order.

Genes (15): SCN10A OPRM1 OPRD1 PTGER3 CACNA1B SCN11A PTGER1 OPRK1 CACNA2D1 SCN9A TRPV1 PTGER4 TRPA1 NTRK1 PTGER2
Column: v1.xml-Table_2-Human_Gene

Paper: PMC8121156
